Source: Rummagene, which extracts columns of genes from supplementary tables. Genes are given as human symbols even where the study used another organism, and not in the table's order.

Genes (7): SLC2A1 BGLAP RUNX2 HMOX1 LDHA HK2 GAPDH
Column: v1.xml-Table_1-Gene

Paper: PMC13536306
